Paper: PMC12484233
Gene lists read by software from the paper's tables and supplementary files (Rummagene). Names were converted to human gene symbols, whatever the organism studied; row order is not kept.

Column: Table1.xlsx-Sheet_1_-_DE-genes_237_HBV_in-Unnamed_1
Genes (198): ACSL6, ACSS1, AGPAT3, ANKRD1, APEX1, ART4, BANK1, BCL2A1, BCL9, BIRC3, BIVM-ERCC5, C1orf116, C1orf210, C6orf89, CALM3, CCNE1, CD320, CDK5RAP1, CDKN1A, CDR2L, CFAP70, CFDP1, CIP2A, CISD1, CISD2, CLEC10A, CLSPN, CNTD1, COMMD1, CRK, CTNNAL1, CYTH4, DCXR, DDX17, DPH3, DPYSL2, E2F1, E2F2, E2F4, ECT2, EPS8L2, ERI1, FAM153A, FAM76A, FAT4, FBXO5, FEN1, FH, FMO5, FNDC3A, FOXO4, FREM1, G6PC1, GORASP2, GSTM2, H2AC12, H2AC13, H2AC4, H2BC11, H2BC3, HAUS5, HERC3, HNRNPA1, HNRNPD, HOOK2, HSD17B8, HSPH1, IGFN1, IL33R, INSIG2, ITGA6, IYD, JAGN1, KIF18B, KLHL11, KMT2A, KNTC1, KPNA6, L1CAM, LIF, LOC728392, LRP8, LRRC41, MAGED1, MALT1, MAP2K7, MAPT, MAX, MCL1, MED20, MEF2D, MIB2, MICU1, MMS22L, MRPS6, MYBL2, MYBPHL, MYEOV, NAV3, NCAPG, NCS1, NDUFA10, NDUFA9, NEDD4L, NES, NEU1, NOL4L, NPB, NSUN4, NUP58, OSBPL9, PARP1, PDZK1, PERM1, PGM2, PGM3, PIP5K1A, PKM, PLEKHF1, PLPPR1, PNN, POLG, PPM1G, PRDX2, PRIMA1, PRLR, RAB23, RAB37, RAB5B, RAB6A, RC3H2, RHOC, RNASEH2C, RNF146, SCAMP5, SEC13, SEPTIN8, SERPINE1, SFT2D1, SHC1, SLC10A1, SLC10A5, SLC1A2, SLC1A4, SLC35F6, SLC6A14, SMLR1, SNRNP48, SNX6, SORL1, SPC25, SPOUT1, SQLE, SRPRB, SS18L2, SSR2, STAT5A, STT3A, SULT2A1, TCEAL1, TEKTIP1, TERT, TEX19, TEX261, THSD8, TICRR, TLCD1, TLCD4-RWDD3, TM9SF4, TMED2, TMEM161A, TMEM178A, TMEM230, TNPO3, TREH, TRIM56, TSEN15, TTC36, TTLL13, TYMS, UBE4B, UBR3, USP15, VNN1, WBP1, WBP2, WDR24, XPNPEP2, XRCC2, YTHDF2, ZMYM5, ZNF217, ZNF286A, ZNF367, ZNF519, ZNF570, ZNF714, ZNRF2

Column: Table1.xlsx-Sheet_1_-_DE-genes_237_HBV_in-Unnamed_6
Genes (196): ACSL6, ACSS1, AGPAT3, ANKRD1, APEX1, ART4, BANK1, BCL2A1, BCL9, BIRC3, BIVM-ERCC5, C1orf116, C1orf210, C6orf89, CALM3, CCNE1, CD320, CDK5RAP1, CDKN1A, CDR2L, CFAP70, CFDP1, CIP2A, CISD1, CISD2, CLEC10A, CLSPN, CNTD1, COMMD1, CRK, CTNNAL1, CYTH4, DCXR, DDX17, DPH3, DPYSL2, E2F1, E2F2, E2F4, ECT2, EPS8L2, ERI1, FAM153A, FAM76A, FAT4, FBXO5, FEN1, FH, FMO5, FNDC3A, FOXO4, FREM1, G6PC1, GORASP2, GSTM2, H2AC12, H2AC13, H2AC4, H2BC11, H2BC3, HAUS5, HERC3, HNRNPA1, HNRNPD, HOOK2, HSD17B8, HSPH1, IGFN1, IL33R, INSIG2, ITGA6, IYD, JAGN1, KIF18B, KLHL11, KMT2A, KNTC1, KPNA6, L1CAM, LIF, LRP8, LRRC41, MAGED1, MALT1, MAP2K7, MAPT, MAX, MCL1, MED20, MEF2D, MIB2, MICU1, MMS22L, MRPS6, MYBL2, MYBPHL, MYEOV, NAV3, NCAPG, NCS1, NDUFA10, NDUFA9, NEDD4L, NES, NEU1, NOL4L, NPB, NSUN4, NUP58, OSBPL9, PARP1, PDZK1, PERM1, PGM2, PGM3, PIP5K1A, PKM, PLEKHF1, PLPPR1, PNN, POLG, PPM1G, PRDX2, PRIMA1, PRLR, RAB23, RAB37, RAB5B, RAB6A, RC3H2, RHOC, RNASEH2C, RNF146, SCAMP5, SEC13, SEPTIN8, SERPINE1, SFT2D1, SHC1, SLC10A1, SLC10A5, SLC1A2, SLC1A4, SLC35F6, SLC6A14, SMLR1, SNRNP48, SNX6, SORL1, SPC25, SPOUT1, SQLE, SRPRB, SS18L2, SSR2, STAT5A, STT3A, SULT2A1, TCEAL1, TEKTIP1, TERT, TEX19, TEX261, THSD8, TICRR, TLCD1, TLCD4-RWDD3, TM9SF4, TMED2, TMEM161A, TMEM178A, TMEM230, TNPO3, TREH, TRIM56, TSEN15, TTC36, TTLL13, TYMS, UBE4B, UBR3, USP15, WBP1, WBP2, WDR24, XPNPEP2, XRCC2, YTHDF2, ZMYM5, ZNF217, ZNF286A, ZNF367, ZNF519, ZNF570, ZNF714, ZNRF2
